Gene lists read by software from the paper's tables and supplementary files (Rummagene). Names were converted to human gene symbols, whatever the organism studied; row order is not kept.

Genes (17): CTNNB1, PTEN, HSP90AA1, NOTCH1, HSPA8, UBC, RPS27A, MYC, CCND1, VEGFA, EP300, JUN, EGFR, MAPK1, TP53, KRAS, STAT3
Column: BMRI2021-9583932.nxml--Gene_symbol
Caption: node degree, the genes with the highest connectivity were identified as the hub genes (**Table 3**)  Hub genes identified in the PPI interactionUpregulated miRNATP53EGFRPTENJUNVEGFAKRASSTAT3CTNNB1NOTCH1EP300Downregulated miRNAUBCRPS27AMYCHSP90AA1MAPK1CCND1HSPA8

Paper: PMC8218919
